Paper: PMC2881471
Source: Rummagene, which extracts columns of genes from supplementary tables. Genes are given as human symbols even where the study used another organism, and not in the table's order.

Column: NIHMS186334-supplement-Table_4.xls-Sheet1-Supplementary_Table_4_Antigenic_Sequences_for_RTK_Antibodies
Caption: which antibodies were predicted to result in no cross-reactivity with each other (Fig. 6, **Supplementary Table 4**)
Genes (10): FGFR1, ERBB2, ERBB4, MET, PDGFRB, ERBB3, PDGFRA, KIT, INSR, EGFR

Column: NIHMS186334-supplement-Table_4.xls-Sheet1-Unnamed_7
Caption: which antibodies were predicted to result in no cross-reactivity with each other (Fig. 6, **Supplementary Table 4**)
Genes (9): ERBB4, ROR2, ERBB2, MERTK, PDGFRA, ROS1, ALK, MST1R, ERBB3

Column: NIHMS186334-supplement-Table_1.xls-Sheet1-Unnamed_4
Caption: a wide range of phosphosites to monitor many molecular biological processes (Supplementary Figure 1, **Supplementary Table 1**)
Genes (58): ERBB2, MKNK1, CDK2, PTK2, MAP2K4, GSK3A, TUBA4A, JAK1, BAD, STAT5A, IRS1, STAT6, RPS6, FGFR1, PLCG2, PTPN11, ATF2, INSR, RPS6KB1, RPS6KA1, STAT3, IGF1R, PDGFRB, ERBB4, SHC1, RB1, SRC, ABL1, GAB1, MAPKAPK2, GAB2, PTK2B, PTEN, EGFR, GAPDH, BCAR1, ACTB, PDPK1, MET, PRKCG, MTOR, ZAP70, PRKCD, CRK, AKT1, CRKL, PRKCA, PLCG1, SYK, CCND3, SGK1, RAF1, PRKCQ, PDGFRA, ERBB3, KIT, STAT1, CREB1

Column: NIHMS186334-supplement-Table_3.xls-Supplementary_Table_3-Unnamed_2
Caption: one recent MS report using pan-phospho enrichment7 and 22 in another13 employing phosphotyrosine-specific enrichment (**Supplementary Table 3**)
Genes (57): GAB1, BCAR1, STAT6, PDK1, STAT3, CRKL, MAPK1, KIT, MET, RB1, PRKCA, ERBB2, PRKCD, FGFR1, BAD, FOXO1, GSK3A, RPS6KA1, ATF2, PLCG1, MAPK14, STAT1, CDK2, PTK2, JAK1, CRK, SYK, PRKCQ, ZAP70, IRS1, FOXO3, PTEN, PRKCH, RAF1, EIF4EBP1, MKNK1, MAPK8, SHC1, ABL1, RPS6, INSR, MAP2K4, PDGFRB, GAB2, PTPN11, ERBB4, PLCG2, PRKCZ, PRKCB, EGFR, PTK2B, PDGFRA, CREB1, MTOR, SRC, SGK1, ERBB3
